Paper: PMC10886407
Gene lists read by software from the paper's tables and supplementary files (Rummagene). Names were converted to human gene symbols, whatever the organism studied; row order is not kept.

Column: animals-14-00611.nxml-Table_1-Genes
Genes (5): MYH2 MYH4 GAPDH MYH1 MYH7
